Paper: PMC10168126
Source: Rummagene, which extracts columns of genes from supplementary tables. Genes are given as human symbols even where the study used another organism, and not in the table's order.

Column: Table_3.xlsx-Sheet1-gene_name
Caption: Click here for additional data file
Genes (26): NOMO3, WFS1, CCDC136, RAB11FIP3, TPM1, TACC3, FBXL6, CDH11, ADTRP, NSD2, SLC26A6, PDE6B, MMS22L, PTK2, MYH10, IGF2BP2, ZCCHC7, GPR161, GINS1, KLHL29, IGHMBP2, MTCL1, FXR1, GABPB2, RSRC1, PPP1R16A

Column: Table_3.xlsx-Sheet2-gene_name
Caption: Click here for additional data file
Genes (20): PDZD2, PMM1, FBXO3, SH2D3A, GCOM1, CDKN2B, DNAH10, SPATA6L, G6PC3, FHAD1, TRIP10, PPP4R1, RARG, OXSR1, PLEKHA7, LRRFIP2, GRHL1, SASH1, GPR78, KANK1
